Paper: PMC10279781
Gene lists read by software from the paper's tables and supplementary files (Rummagene). Names were converted to human gene symbols, whatever the organism studied; row order is not kept.

Column: mmc1.pdf-1-Unnamed_0; mmc1.pdf-2-Unnamed_0
Caption: Supplementary Figs. S1–S3 and Tables S1–S8
Genes (11): CCL2 EGF FABP1 GDF15 HAVCR1 IL6 LCN2 LIF MMP9 TIMP1 VEGFA

Column: mmc1.pdf-4-Unnamed_0
Caption: Supplementary Figs. S1–S3 and Tables S1–S8
Genes (9): CCL2 EGF FABP1 GDF15 HAVCR1 LCN2 TIMP1 UMOD VEGFA
